Paper: PMC3492208
Source: Rummagene, which extracts columns of genes from supplementary tables. Genes are given as human symbols even where the study used another organism, and not in the table's order.

Column: 1743-422X-9-171.nxml--Gene_Symbol
Caption: could measure a modest inhibitory effect of IFN-α on HTLV-1 p19 protein levels in MT-**2**  Overview of the 20 most significant up-regulated genes by IFN-α treatment in MT-4 cellsIFIT1STAT1ADARIFIT5IRF1APOL6MX2HAPLN3EIF2AK2BCL2L14LAP3IRF7ZBTB32SP100EPSTI1TBX21SAMD9LIFI27TAP1TNFSF13B
Genes (20): ADAR, APOL6, BCL2L14, EIF2AK2, EPSTI1, HAPLN3, IFI27, IFIT1, IFIT5, IRF1, IRF7, LAP3, MX2, SAMD9L, SP100, STAT1, TAP1, TBX21, TNFSF13B, ZBTB32
